Gene lists read by software from the paper's tables and supplementary files (Rummagene). Names were converted to human gene symbols, whatever the organism studied; row order is not kept.

Genes (14): ACE, APP, CAT, GSK3B, ICAM1, MMP2, MMP9, NFE2L2, NFKBIA, NOS2, PPARG, PTGS2, RELA, TLR4
Column: IANN_A_2287193_SM9962.docx-0-name

Paper: PMC10836281
